Paper: PMC8321673 (part 1 of 2)
Gene lists read by software from the paper's tables and supplementary files (Rummagene). Names were converted to human gene symbols, whatever the organism studied; row order is not kept.

Column: LSA-2021-01099_TableS6.xlsx-Statistical_test_per_protein-Gene_names
Genes (2465): MAP1B, SRCIN1, TALDO1, UBR3, OSBPL6, ZNF579, ANPEP, ADAR, ALKBH4, BNIPL, ZIM2, RPS6KC1, RPL31, VWA3A, STK35, RFX6, CFAP157, ARPC4, OSBPL3, TIGAR, CABP7, CCIN, PCDHB6, FSAF1, SELENOP, ABCA1, IRGQ, ERCC5, HAO1, PON3, SNIP1, PYROXD2, SERPINA6, NPL, GOLGA4, MEPCE, SULT6B1, OR51A2, ILDR2, GALE, PRPF40A, GCLC, ATG2A, FARP1, JMJD1C, SERPINA4, XRCC6, LCP1, FIBP, GLYATL1, PRSS1, SPATA31H1, CDA, SOWAHC, LCMT2, NEUROG1, PIK3R5, CSMD3, FTCD, CRAMP1, KLHDC9, SDAD1, PTPRJ, CSF1R, ADAM22, IL6ST, IMPG1, MYCBP2, CCDC142, FN3KRP, EIF5, NFKBID, RNF223, NEK10, ACSL6, NUP205, DLGAP5, CTSB, FURIN, RABGGTB, UBE2O, THBS1, TRIM6, ZDHHC16, ZSCAN18, PON1, MYO5B, PMP2, USP45, OR5A1, TBC1D10A, GGA3, ERO1B, HGS, ADAMTS5, ANXA2, ARPC3, HYAL1, ALS2, ARRDC3, ZNF221, TET1, CHFR, TARS2, SRRT, CTSG, PMS1, MROH2B, CLEC20A, ADA, PLXNB1, SYTL2, FERMT1, EXOC4, ATP5F1A, PIWIL4, VIM, A2M, ZRANB1, ERCC3, COLEC10, SH3TC1, FAM135A, PLOD1, SLC17A7, SELENBP1, ADGRG6, JMY, RAB15, CNOT3, KRT9, PEG3, UBR4, FAT2, SPTAN1, NOL12, RIPOR2, CPN2, ATR, OAF, DBH, PRB3, SOD3, ACOX1, FCGR3B, TENM2, CSF2RA, OLFM1, GRXCR2, EBF2, HMGCLL1, ETF1, HPRT1, LAMP3, CLNS1A, CTSD, ADH1A, ANTXR2, SPTB, CST6, DGAT2L6, ECM2, LRP1, SND1, ARMCX5, TRIM42, CSF1, SSB, RGS9, GDAP1, DNAH1, TREML1, PSMA7, DPY30, SEC22B, LNP1, TCTN2, CHRNA4, MPO, ARFGEF1, IFT57, COG7, RSF1, CEP83, MDFIC, TTC12, P4HB, MAGI2, CLEC4C, PSD4, CNOT1, FER1L5, USP29, SLC6A11, EPB41L4A, DDT, PKP4, ADGRV1, DMD, MTFR1, IKBIP, FNIP2, MINPP1, GCN1, THNSL2, SHPK, NIBAN1, BRIP1, MMP2, COBL, BLM, QKI, SLC6A2, TTLL7, SMU1, DHX29, LOXL3, FGL1, POLR1A, DDX46, FAM3C, SLAMF9, HPX, PFN1, DST, MELTF, TTC9C, SBDS, ALDH18A1, CLSTN2, MRPS34, COL6A3, C6orf132, HSP90B1, SMCR8, CTNNA1, SURF6, MLX, IL1RAP, GSG1, SNX2, DGKD, SPINK1, CLU, HUNK, INCENP, LSM10, JSRP1, EIF3E, TXNDC2, ABHD16A, IL1R2, RIPK4, PDCD11, TSN, CASS4, DDHD2, F10, PCK2, TXNDC11, PFDN6, FCN3, GINM1, INPP5K, MTMR1, GGTLC1, AKAP6, GDAP2, RFC1, CYP4V2, POTEE, SLC9A3, ACAD9, MLXIP, DIO2, TMEM131L, SLAIN2, USP4, GCC1, NEB, GRID2IP, C4A, EML5, EP300, F13A1, RUFY1, PLXND1, FSIP2, POMT1, TBC1D8, VAC14, C4orf46, CSE1L, NASP, COL28A1, STAC, ITGA1, BTK, HIC2, APOL1, EIF5A, ST3GAL6, AMY2B, CACNA2D3, GANAB, FABP3, TBC1D10B, RAB11FIP5, LTB4R, BCL9, RPRD2, KLHL18, YWHAZ, B3GNT2, AGT, SEMA4B, C3, GOLPH3, NAT8, TGFB1, FGB, ADCY1, AMPD3, PLEK, CLVS1, MAP2K7, KRT5, PGK1, ITIH4, SERPINA11, MAP2K3, H4C1, ABCC1, CCDC126, CPT2, ANXA6, CEMIP2, FREM3, NFIB, DNM1L, RNF212B, USP15, C4BPB, FCN2, SPECC1, SUGT1, BHLHE22, TAF5L, NSDHL, ECM1, B4GALT5, TNFSF9, LCAT, HSPA5, ARHGAP5, BMS1, PLD1, IGLL1, A1BG, RBMXL3, MTNAP1, BLK, HSPA1A, SEMG1, CFAP54, WDR97, BRSK1, TMEM87B, PIP5K1C, PSMB9, L1TD1, TUT4, CAV2, PLXNA1, ZNF488, CLNK, FGD5, DDX10, GPR158, YARS2, CDH1, CLEC3B, MC2R, FGD4, KIAA1755, F2, TERT, ENPP1, FZD6, CCDC60, CTSA, OSGEP, VASN, SNAPC4, HSP90AA1, TDRD12, HSP90AB1, CHL1, RALBP1, DNAJC25, MAST4, JCHAIN, RAB41, EIF4G1, TRAPPC8, BCAP29, DYNC2H1, CLCC1, NEK2, KIR2DL4, NDFIP1, CEP89, CAMKK2, RAD50, ACAD8, FERMT3, PLXNC1, SDHAF3, IFT80, TRPC4AP, ATP9B, SPG7, DBI, GOT1, CIMIP1, LRRC4, COMMD7, TRIM46, SPATA18, NNMT, PLXDC2, SERPINA1, SULT2A1, ADAP1, ENPP2, DCTN2, TOMM70, TRAPPC11, CFH, KCNB1, FER, FBXO47, STXBP5, WRAP73, PGLYRP2, ZFPM1, ROCK1, RAPH1, HCN4, KCNMA1, ARAP3, RPL22L1, NELL1, UNC79, AKNA, MPP7, MYOM1, LRRK2, NIPBL, RABL6, HYOU1, GLYATL2, CIRSR, HS6ST2, NGDN, ALDOB, FGA, FDXACB1, SORCS1, NPC1, MAP3K11, OR2AK2, QSOX1, ZNF879, SGSM3, SLC17A5, TMCC1, L3MBTL3, MDH1, IL33, TF, RPGRIP1, SCN7A, MOV10, ABCA8, ZSWIM9, LEFTY2, OTUB1, ZER1, CDC42BPG, GAR1, MAPK13, HCFC2, DAB2, MYH7, USH2A, SH3PXD2B, PARD3B, GLB1L3, PMCH, CAPG, MIPOL1, LTBP1, MIA3, KBTBD11, TMCO4, FLG2, COL18A1, TSHZ2, CCDC171, AGBL1, ERAP1, MPRIP, ARID4B, AKAP10, AK8, GABPB2, PCDHB13, PAM, SPO11, PLA2G4B, PIEZO2, ZNF534, TCOF1, LDLR, IGF2BP3, NFRKB, SRRM4, SIRT3, ABCB1, RMDN2, UBAP1, PALS1, TRMT11, DYNC1H1, BBS7, FKTN, CDK15, MYO18B, MCF2, IQGAP1, SCAND3, NEO1, ESYT3, SORCS2, REDIC1, HYLS1, RALGAPA1, DNAJC16, STIP1, MPDZ, OLFM4, NFX1, ARHGAP39, C18orf63, LEKR1, SNX1, DYNLT5, MYH9, BRWD3, GOLGA1, CORO1A, RBBP5, KRIT1, GNB3, PNPLA4, IRAK1BP1, DMRT3, CD5L, ITGAL, ABCB5, TFRC, TMEM63B, SI, ERLIN2, PYGL, EPHA3, BLTP3A, WAPL, KIF21A, VWA8, MFSD6L, ANAPC5, SOD1, FETUB, ADAT3, KIAA1143, MTHFD1, MGP, SLC39A8, PAFAH1B3, KIAA1958, MED23, ZNF397, EMILIN2, ZNF385A, DEAF1, PLB1, BCHE, JUP, RAB17, PYGM, CD109, TUBB1, EFEMP1, IFT140, PDHB, SERPINA3, ALB, BBOX1, ADAMTS1, KIF13B, NUDT21, FAM222A, LAMP2, DEPTOR, UBAP2, ZNF592, TTC21B, IFT172, AFG3L2, CILP, RPS7, BPI, MET, FCHSD2, ANKRD35, LRIG3, LEP, RFX7, TBC1D31, DCAF12, MMP16, BOD1, WDR87, TNFRSF11B, SVIL, KIF5A, SACM1L, APP, ELANE, NARS1, BCL7C, FBLN7, SAA1, OR10T2, MICALL2, PI4K2B, ICE1, SNX20, CENPI, NLRP6, KRT17, H1-6, RIF1, INPP4B, BPGM, BTD, TMC3, KNTC1, LCN2, SKIC3, LPA, TMPO, KNG1, SLC6A1, KCNN2, PGAP4, F11, RETSAT, CLIC1, APOH, BAIAP2, COL4A2, CCDC110, VPS50, PIGK, IQSEC2, FBP1, PHF21A, SPHKAP, RDH5, PCMTD2, CFD, CFHR2, NUDT7, FAM161B, PRPF6, RAB3IP, PEAK3, ERBIN, ZBED2, UNC80, PIK3R6, RNF214, FAM135B, AASDHPPT, CNOT9, CROCC, PIWIL2, ZNF462, TTBK2, COL4A1, FERMT2, CHAF1A, PROZ, CAP1, SERPINA10, F5, KITLG, BICRA, DYRK3, ZNF550, NLRP4, RAB29, FGD2, ARSG, ETV6, ROBO4, ADCY4, GNPTG, HPR, C1QB, COX8A, FAHD1, H1-4, FHAD1, CARD9, OR1J1, CETP, MAGEB3, ITGAX, SCGB3A1, RBM43, MKX, VMO1, PKHD1, ERICH6B, MYO1B, HMGCS2, C1orf56, GSTO1, SPATS1, C19orf53, NCBP1, FOXL1, PIWIL1, SLC7A11, COQ5, KCTD8, FOXA1, MCRS1, FHIT, TMEM141, ERBB4, CALD1, WARS1, HNRNPUL1, EEF1A2, EIF2AK2, ZNF248, NHSL2, RPL15, ISLR, MAP1S, KRT16, AGRN, HNRNPA2B1, EPPK1, LTF, ANXA1, CD59, FBXO16, SCUBE3, ERF, TLN2, CNN1, NRROS, DUSP28, C1R, DEPDC7, CORO1C, NAMPT, TDRD3, ADAMTS4, SUCLA2, RNF180, MAN1A1, GPR161, KMT2D, ZAN, FRG1, IQSEC3, CREB3L3, DEUP1, NBEAL1, ADGB, ESRRB, PCLO, CTR9, ZNF112, CCSAP, XRCC1, CEP290, YWHAQ, CPNE1, BMX, TDP1, CTDSP2, TBC1D14, ZBTB4, ANKRD30B, F8, FH, ZBTB16, NOP16, GUCY2C, WNK1, OR6A2, MAP9, COLEC11, PRKCE, CLASP2, LDHA, C5, ARHGAP1, WASL, CKAP5, GFM2, CASKIN2, SF3A1, MCC, MRPL38, TRDMT1, GPT, KRT10, EEF2, MYOT, DHX8, SAXO2, ZFAND4, MMP14, PAK6, SLC38A10, PRG4, FLACC1, CST3, PTPRCAP, NUP98, MYL3, UHRF1, PPP1R3A, APOL3, NRK, DNAH8, NEK5, CFP, ADARB1, THBS4, HHAT, TPRA1, PSMA2, RNF213, B3GLCT, PADI1, SLC25A31, PPT2, C11orf71, BUD13, MMEL1, OR4C6, PARP2, PRX, CFI, MYH11, PLEK2, RBM42, OSBPL2, MYO9B, PTPRS, ARHGAP10, CUL5, PLTP, MSN, TEC, MERTK, GTPBP4, TPM4, ILF3, PTPRF, ADAMTSL4, AP3B2, MMP9, ADAM30, GC, ADAM9, CEP250, DCAF6, GGPS1, SERPINA2, CHD2, MAP3K4, BCR, MAP3K14, POLR1G, NPTX1, DCTN4, ARHGAP26, MTREX, FCGBP, SAMD10, ADAMTS13, PTPRR, TMC5, CAT, CCNL2, AHSG, PLCD1, AIFM2, S100A8, FCGR3A, RPL27, STK32B, WDHD1, COA7, USP14, PCDHGB6, FKBP1A, ANKS6, KDM5B, LGI1, MNT, NFYA, ERBB2, ZNF239, IGDCC4, HELZ2, AFG1L, OPA1, TGIF2LX, TRIM9, PRH1, WDR1, NBEAL2, TEP1, HR, TCP1, PRKDC, LRRC47, PAFAH2, LARP6, FN1, POMGNT2, PSMB6, KIAA1210, OXCT1, CHGA, CFAP57, LOXL1, GPCPD1, CCNYL1, OR5T1, FBLN1, TRIM45, LRRC70, SLC39A10, PEAK1, POLN, BST1, MTCL1, IGSF21, RNF216, MFN2, DPF2, ANK2, HSPA4, FOXK2, SAA4, ZNF433, EEF1B2, FBXO17, ZNF638, INTS1, SREK1IP1, RBM15, LAMB3, CPN1, KRT14, F7, IZUMO2, OPHN1, UBR1, PC, STAT1, USP31, CHGB, RASAL2, CAVIN2, ITIH1, S100P, GPATCH4, TMC7, AZGP1, TRRAP, MATR3, UAP1L1, TBATA, VPS54, SHH, CDH15, TMEM200C, CSAG1, WDR47, MYBPC1, ADAMTS2, TUBB, NCKAP1, RHOBTB1, MGRN1, LAMB2, MYL1, C15orf61, AGGF1, SSUH2, OBSL1, SLC16A1, ENO1, C2CD3, PI16, ZNF784, CLGN, FYN, KANSL1, UBE4A, SEC22C, ITGB2, CEP135, SRF, GOLGB1, TIGD6, SMC3, NR1D1, SYTL5, GALNT11, PALMD, SH3BGRL3, F9, OR11H6, PDPK1, EFS, DCTN1, THAP1, PEX14, ADAMTS3, NACC2, ERICH3, RAB40B, LZTFL1, CD27, PUS7L, ALMS1, TPI1, ZNF880, VPS18, COTL1, ADCY6, C4BPA, CDH2, VMA22, BPIFB1, SPTBN5, HNRNPDL, GRSF1, AATF, PXDC1, FILIP1L, SERPINB1, SERPINC1, S100A13, CNTN1, DLST, JAK1, CATSPERB, LGALS3BP, FMNL3, U2AF2, C4B, WDFY3, FGG, PGD, PLEKHA5, RNF113A, ALG13, PCCB, SBF2, CAD, CA1, MICAL3, DLC1, ABAT, CELSR3, TTC39B, CAMK1, PARP1, RAMP2, MYOZ3, KIDINS220, KAT6A, ARHGAP35, STAT5A, ZNF639, DDX51, PSMB2, CFHR1, CALML4, ISCU, RAI1, SERPINE1, ZNF99, CCDC138, MLLT6, LRTM3, SACS, GP6, MUC16, PARK7, ABCA4, KRTDAP, PPBP, ZC3H18, CHKB, FYB1, ATP10D, PGLYRP1, S100A12, AP5M1, TTC24, PJA1, NUCB2, CHAT, SPDYA, DENND5A, TTLL13, LRTOMT, LRRC45, GOT2, VPS53, TTF1, NLN, BHMT, PDE3A, AP4E1, SERPINA7, TIMM44, GADL1, PDHA2, MRC1, TTC21A, TOP2B, FAT1, MYCT1, APOD, TACC2, SERPIND1, AGXT, HTRA1, SPEG, APOC4, CFAP52, CARD10, CTNNA3, MAPRE2, PDCD10, PASK, HABP2, GNPAT, TBXAS1, TLN1, PF4, UGGT1, GIGYF1, CNDP1, IDH1, ASGR2, RASEF, RAB39B, CSRP1, MMRN2, COL21A1, GAS2L3, SQOR, CEP19, ZNF181, CTAGE1, DNAH2, TRMT1L, STX19, DNAJC12, PPP1R12C, ADAM19, GABRB1, CC2D2B, CHD4, NSMCE3, ZNF609, SCGB1A1, WIPF3, CFAP53, PYGB, ATRNL1, HCN3, MAN2A2, USP25, SMC4, TMF1, BRMS1, CENPC, NPAT, FUBP3, ZKSCAN1, AFDN, TROAP, RNF13, PIPOX, MYL2, TTR, CHCHD4, IDE, NDUFS2, ZNF469, SVEP1, CLIP2, PRKCSH, TEX15, BDKRB1, CAMK4, PRKRIP1, KCTD1, USP49, IGFBP2, LARS1, ATP2B2, PLXNB3, TOGARAM1, WBP2, PRSS3, TMED10, TRPV4, ASB1, TET3, SEMA6A, ZNF277, VPS13B, NUP210L, MAPKBP1, OR6K2, LPIN2, RPUSD4, GRIP1, MARCO, VNN1, BARD1, ARHGDIB, TBX1, PDK3, LYVE1, PLBD1, ARSB, UBE2V1, CHLSN, ELOVL4, SPIN4, AMY1A, PDILT, PTGDS, CHD5, OXNAD1, MYOF, BNIP3, ARID5B, DNHD1, SFTPB, LOXL2, HIBADH, NYX, APC2, CCDC152, G6PD, FSD2, SLC6A17, ENO3, NGRN, ADCY9, CCM2L, PLA2G7, RRP1, NOC3L, CAMP, MYL4, RIPOR1, GBF1, H6PD, RECK, SMPD3, PRAG1, NIN, PPIB, TENM1, PPP1R26, TMPRSS13, TMSB4X, TNRC6C, CCNT1, KLHL10, NOLC1, SMPD2, CASP10, PIK3AP1, SPIDR, DNAH11, BBS5, ANKRD11, MISO1, ARHGAP23, NKD2, KIF7, PPM1H, PTBP1, CDC5L, RECQL5, DIP2A, ABI3BP, CELF3, GMDS, RPL32, TGDS, PCYT1B, MORC1, IPMK, FHOD1, SPP1, FRYL, DDX31, CHST9, INPP5E, ACLY, WWC3, PCGF5, RIN3, HMGXB4, TBC1D30, SLC4A1AP, KRT6A, PPP4R4, KIF1B, MINAR1, MYL6, HAUS6, PGP, SNCA, MSH6, LGMN, IL33R, WDR19, MCM10, ATRN, NCBP2L, EPHX1, SHANK2, NUP93, HLA-A, PABPC3, PIK3CD, FUCA2, FASN, DNAH10, TOR3A, ANKEF1, CCDC71L, ANXA3, BRCA2, PDP1, AMZ2, FEN1, ETV2, APCS, SRRM2, POLD1, USP2, ITM2B, KHDC4, DNASE1L3, ADAMTSL2, CHST5, COL1A2, UQCRC1, AOC3, GLT6D1, AMDHD1, LRRFIP1, OIT3, INMT, S100A4, ROCK2, WDR76, WDFY4, HBP1, PIP5K1B, ITGB3, PDIA3, THNSL1, CCDC88B, ATP10A, FGF4, TIAM1, ZC3H11A, TBC1D9, CEP20, ORM1, SNX6, SORD, ESYT2, ADGRA3, AHR, HPSE, KRT77, EPB41L3, CMBL, EPB41L4B, MATN2, REG1A, PZP, PSMC3, WDR27, CUX2, YTHDC2, ZDBF2, GRHPR, CD99, POSTN, ARHGEF11, TSKU, RYR2, SP100, OVGP1, CIAO2A, PPP1R15A, ARFIP1, HAS3, GARIN5A, GOLM1, KCTD14, APOM, S100A7, MYH8, ZFHX3, SYNE1, SPRY4, PSMB3, PLEKHG1, HSF1, SAV1, GABBR2, CASP8, CPB2, TAGLN2, B2M, FANCI, DCHS2, TBC1D22A, APMAP, CTBP2, MEPE, RELN, GPX4, HSF4, CROT, KRT1, ABHD10, KMT2E, GLI4, SERPINA9, ALDH1A1, WDR36, TRAP1, KMT2C, SELL, RAN, REV3L, EML2, TRAPPC12, MASP1, SBK1, SYCE2, SLC22A9, MFAP4, SLC12A9, IPO5, ZNF587B, NPTX2, PKP2, ASS1, GTF2E2, IL1RAPL2, UGGT2, LBP, TDRD6, PTPN21, PSMD8, MNDA, ZNF853, APOA2, DSTYK, ACTBL2, CCDC150, ZNF541, NSMAF, PEPD, FAM3B, SLA2, MARK4, DUSP1, TRANK1, NEDD8, OR2M4, CPNE9, AK1, RASA2, SIRT1, FTSJ3, HRG, CCDC91, IGLL5, CEP41, CERT1, CWF19L2, RABL3, BNC2, TNIP1, UGT8, EPB41L2, PRORP, OR6C70, ALDH1A3, TUBA1A, ZNF615, NOD2, CEP120, MAP3K9, PLXNA4, TUBB3, ITPR1, CCDC93, YWHAG, P4HTM, DCUN1D4, TGFB2, RUSC1, ZFHX2, UGP2, SYNE2, NBN, COL6A5, UBQLN4, CRP, CDC42, COL23A1, GPI, COL3A1, FAM47B, APOA5, PCDHGA2, NRP1, HELB, CHD7, FRMD5, ECPAS, GAP43, HSPD1, RILP, EPRS1, GAPDH, MAPRE1, ARPP19, PDS5B, PTPRG, PRSS2, CEP350, TDRD5, RAPGEF2, ADH4, FGD6, CNTLN, FCRL5, ELFN2, RANGAP1, DNAH12, VEGFA, BASP1, CCT6A, RNASE1, DMRTA1, GDA, KREMEN2, PROS1, HSPA8, LDHAL6A, PDLIM1, NLRP13, RYR3, ADAM20, KLB, CAPN9, GXYLT1, BEND5, APOBEC3C, RNF181, MBL2, DYNC1LI1, CDH13, ACTR1A, ERCC6, RAB1A, ARSL, PDGFRA, TBCD, SDC1, ADNP2, C8B, COL13A1, VILL, PCSK9, ITIH5, RNASE4, MACIR, MAN1B1, CDC123, PRCC, TESK2, DOCK11, CFAP69, DDX55, PLCH1, SPINK5, C8A, PSIP1, PNPLA7, SLC4A2, CLPX, LIMA1, MEI1, FKBP10, EARS2, ZGRF1, DNAAF1, OGDH, BCAS1, TMEM102, UTRN, TMCC3, LINGO3, SIK2, FST, ADRA2B, HSPB6, MMRN1, BDNF, HMGN5, CEP295, SRPRB, DLG5, INHBC, ICAM1, CCN6, DRC11, HYI, CRHBP, ZP3, OR5T2, ZBTB17, PRAP1, HNRNPK, PALB2, TNRC6A, DDX27, NIPAL3, NUCLEOLIN, C1QA, CELA2A, C1orf141, DNAH14, COL6A1, DPY19L4, MARCKS, TENT4B, ABCC2, TICRR, PREX1, STT3A, MST1, CD44, DIDO1, LRRC59, FAM114A2, ZMAT5, CNPY1, MEGF8, ITPR2, SERPINB6, GET3, TXN, CTBS, CYP2J2, KRT2, DAG1, HAP1, SF3B1, CCDC12, GPC3, NDE1, IGFALS, RBP4, CLDN17, NUMA1, TUBGCP6, PPP2R1A, ADGRL3, YWHAH, SNX29, CLTC, ACTN3, CXXC1, SRGAP2, ADCY7, PDZK1IP1, CTAG2, SGSM1, OR2T1, PPFIA1, CTSW, HFM1, GULP1, GIPC3, ADGRB1, ADGRF5, ADIPOQ, C1S, ZNF251, SERPINF2, GALNT2, SSC5D, RAPSN, PTCD1, MCL1, B4GALT1, PLG, GLIPR2, FBXW10, ARAP2, INTS11, HGFAC, ROR1, CP, PSMA5, IGF2R, GGH, SHCBP1L, C6, APOA1, N4BP2, KDM5D, IGL, DOCK7, F12, CPSF3, PRPSAP2, PTPN22, PDPR, ST7, PPM1B, TET2, CTPS1, KIF5C, TASOR, DPH6, NOSTRIN, SAXO6, XPO1, SPATA22, VTN, PIK3R2, SUN3, VCL, PSME1, C1RL, PCYT1A, SELENON, GRIA2, PRMT9, FAM171A2, APOF, ANO8, L1CAM, SPATA31D1, ADH7, DDR1, GEN1, LUM, TMC2, HP, ABO, URB1, NUP35, NOCT, STIM1, CES1, PPFIA4, GRIN2A, SH3BGRL, TRMT5, MRPS15, LTN1, CHDH, IGFBP6, TFAP2D, EEF2K, MVB12B, C7, LMAN2, ARHGEF10L, TTC36, NONO, UNC13A, FAH, CRNKL1, PRKCA, ASZ1, HMGB2, SARDH, PARP11, GP5, THAP9, SERPINF1, SKIDA1, NT5C2, CAPN7, LMTK1, ZNF611, KSR2, IFTAP, HIVEP1, MYO1E, KLHL14, FGFR4, VCP, SETD2, STAT4, CIBAR2, ACTA2, RREB1, CENPE, C9, ASCL4, CYRIA, LDHB, SAA2, FCN1, RFX4, SGK1, DHRS7C, PLEKHA2, NCAM1, FRMPD4, RAB19, ARHGEF26, RPAP1, GNL1, MB, CFHR3, WFDC8, USO1, SCAF8, CETN2, DNAH17, MELK, GUCA2A, ALDOA, UBE2N, ANKAR, VWA3B, DROSHA, CAPRIN2, RASGEF1B, ITGA6, TEX14, CPAMD8, TOMM40, CAVIN1, VPS13C, SEMA4G, HNRNPU, C1QC, IGFBP4, ORM2, CFB, TMEM212, IGFBP7, CDC14A, UVSSA, COMP, FEZF2, PHB1, HERC2, BSN, MRPL3, XPO6, NAV1, NEFH, RAI14, XPNPEP3, GDI2, CCP110, HRNR, SRI, AXIN1, CCNB3, ZC3H7A, CHI3L1, MAP2, ZZEF1, PROC, PLCB1, ANG, LAMA2, F13B, BLTP2, NEK9, YWHAE, SMIM11, DEDD2, ANKS1B, ASXL2, FRMPD1, APOE, DCXR, PARVB, SLIT1, ARIH2, SOS1, CALU, PCOLCE, FIP1L1, CALR, ITPR3, DIAPH1, KLK10, TMPRSS6, OSBPL5, PHC3, DCD, WDR64, ADGRL2, CCDC13, AHNAK, RBL1, LRP4, CBS, KALRN, SCUBE1, IRAG1, TOPAZ1, PNPLA8, VIRMA, BANF1, TNC, TIMP2, ZNF717, IMPG2, TMEM203, HEATR9, MMP11, TP53BP1, SULT4A1, AMBP, LYZ, TLK2, SULT2B1, RASGRF1, TRIM72, SLC4A1, RNF5, TSC1, PIK3CA, SEMA6C, HPD, MATK, ASL, APOB, TELO2, GSTP1, GSTA4, PLEKHA7, KIF15, ERN1, KIF1C, CFTR, KRT79, MOSPD3, ZYX, AUH, LONP1, C8G, SERPING1, MDN1, EDEM3, DECR1, WSCD2, CKM, MYT1, RGS10, CSDE1, FTO, ITIH3, UNC45B, EPS8, ABCC5, MICU1, TANC2, PKIA, MOCOS, FUCA1, COL1A1, HECTD2, CGREF1, ARHGEF10, CACNA2D4, DHX32, ZC3H3, NUDCD1, TLCD2, KIAA1614, FBXO7, MYBPHL, DDI2, GSN, ZBTB20, MMP24, KIF18A, TTC13, LEPR, DCDC2B, CRYZ, PROCR, APOBR, AKAP9, OXTR, AFM, HLA-DOA, REG3A, FZD3, ZNF518A, GSS, CSTB, FGD1, CEP104, BACH2, LRBA, IMMT, RARRES2, LRG1, ACACA, CMYA5, LCOR, ACSL4, GPX3, CACNG2, TECTA, SPARCL1, ALAD, CNTROB, APOC3, MYO5A, CLSPN, CDK10, PTK2B, APOC1, TUBA4A, SAE1, CCN2, RRP12, TEAD1, AMY2A, PACS2, BRME1, CCDC68, OGN, MCM3AP, OSTF1, SOBP, OVCH2, FGF13, CCL14, PRDM1, CTXN1, CSN1S1, CCSER1, KAT2A, CORO2B, CCDC54, COL10A1, PRRC2B, ESRP1, ABCG4, NRXN3, AIDA, CUL1, FLNA, MACF1, HLA-C, HDAC9, MTPN, STOM, RPL9, DMRT2, HNF4A, NHSL3, HASPIN, TP53I3, MRPL52, B3GALNT1, SPMIP4, DECR2, TYW2, CLIP3, ZBTB3, HNRNPA3, PTX4, CPS1, MAN2A1, HUWE1, MPPED1, ADSL, MAN1C1, SHBG, DHX38, ZNF432, ZNF318, PKM, LRRTM4, POP1, PRDM8, DACH1, DPP6, GP1BA, NID1, SOWAHB, VASP, RAC2, ANGPTL7, VPS13A, TTC3, KRT6B, KLHL29, SLC5A9, GAN, HLA-B, SLC27A5, DAAM2, TTC27, SEMA3F, LRRC14B, RASGRP3, CLRN1, ATP5F1B, GPRIN1, PTPRB, CYLC1, NLRP14, NAP1L1, SERPINA5, POLQ, WAC, MLLT1, PHF11, DCDC1, SATB2, CNTNAP4, BCO2, TKT, ABCA6, SMG1, GBP4, LMTK2, MASP2, RBBP8, PPM1A, SLC25A24, SPG11, ZNF283, GTPBP10, ABCB9, TEX55, NPHP1, CSTF1, ITIH2, TNXB, C2, PPIF, FABP1, CFHR5, DDX5, TPR, CD14, SLC41A2, SMYD3, AK3, GTF2I, CD207, COL11A2, LRRC3, CNN2, CCDC57, PNP, HELZ, ZNF560, SERPINE3, PLXNA3, PNLIP, SCRN3, RAB27B, TGM1, ATP8B2, DGKB, FSTL1, RPS19, BCL10, KLK11, GRIP2, TSPAN4, SERBP1, SCYL2, SLC27A2, SMPDL3A, APOA4, PIGG, CRISP3, MAML1, TARBP1, FBXL5, SPP2, ZFC3H1, GIMAP8, WDR6, TRIB1, CUBN, OR6B2, NIPAL1, FBF1, ZNF74, PPIA, OCRL, KLKB1, MCM2, CBX4, ACSM1, MYOC, ADA2, SLC38A7, ZKSCAN3, NES, HTRA4, A2ML1, SAMD9L, DYTN, ECE2, FIGNL1, CYP4F22, FGF21, PSMA1, LTA4H, RCN1, WFS1, SYNM, USP7, TDRD15, AVIL, PTX3, GEMIN2, LDHAL6B, ANGPTL3, PSMD7, SHTN1, INTS10, CHD8, NOVA2, DNAJC8, MRM2, TRDN, PRKACB, TGFBI, USP30, FGD3, SYT16, BLVRB, KPNB1, RALA, TIMP1, KRT20, ANKFY1, GLB1L, EPHB6, NIPAL2, ERLIN1, CSPG4, PIGA, KLHDC8A, NCAPH, SNAP47, HYDIN, CNOT7, RAB39A, PICALM, IGFBP3, CDH5, ALDH2, MICU2, LIN7C, HSPA9, MCF2L2, RNF40, GRM7, HIP1, RBM22, PIK3C2B, CHPF2, FGF10, ZNF335, ATP10B, CPO, MROH2A, GPR75, LILRA3, UQCRB, PIH1D2, SEC23IP, CENPF, SIX4, UNC13C, SPTA1, DGKG, ACADS, RNF25, LGALSL, HAX1, RIC8B, UBR5, TRIM3, RABEP1, BAIAP3, ZUP1, ALPL, SULF2, AKAP19, ITGA8, TDP2, CRTAC1, APOC2, VWF, CPA4, PRKD2, NAV3, MGAT1, CDCA2, NTNG2, SMARCA5, PSME2, SRGN, SFTPD, TGOLN2, STPG1, MYO15A, S100A11, CAND1, SLC75A1, MICU3, COQ6, ICAM2, UBL4B, LRIG1, SCG3, RSPH3, CPT1A, PLEC, ZNF350, C1QTNF2, ZNF382, TFIP11, KCNH6, ATP6V0A2, ITM2A, MAPK7, PCMT1, MMP8, GTF2F2, DDX43, CFAP276, HJURP, RPL6, PPFIBP1, TMCC2, TYMP, KRT35, TTLL3, PSMD10, RBBP9, SFMBT2, ZNF148, IGFBP5, NDUFS1, ATRX, OR51B4, PRTN3, CD84, PCYOX1, PKLR, RACK1, KIAA0586, SARM1, C17orf75, SEC14L1, SLC37A2, ZNF263, DOT1L, STOML1, S100A9, CCT2, MCAM, CPA1, DYRK1A, CDHR2, DHX33, SPARC, THOC7, EFCAB13, FNDC7, TSHZ1, FDX1, RPA1, EIF3G, PECR, TMEM190, POLL, ATF7, ATM, GPLD1, DUSP9, ETFBKMT, NUCB1, SBSN, EIF3A, ATP5PO, RSU1, TBC1D2, PKDREJ, H1-5

Column: LSA-2021-01099_TableS5.xlsx-Red_blood_cells-Red_blood_cells
Genes (36): CA8, CA6, CA9, PRXL2B, HBG2, CA14, PRDX2, PRXL2C, PRDX6, CD163, HBM, PRDX1, CA4, CA11, HBZ, HBE1, HBQ1, CA12, CA5A, PRDX5, CA5B, CA7, HBA1, PRXL2A, CA1, HBA2, CA10, PRDX3, HBD, HBB, CA13, CA3, PRDX4, CA2, AHSP, HBG1

Column: LSA-2021-01099_TableS5.xlsx-Erythrocyte-erythrocyte
Genes (64): SPTB, MYL6, TMSB4X, THBS1, GAPDH, RPS27A, MYH9, BLVRB, PFN1, TUBB4B, ACTG1, CFL1, TPM4, UBC, PGK1, PPBP, LDHB, EIF5AL1, UBB, CAVIN2, ACTB, YWHAZ, HSPA8, TUBA1B, RAP1B, ITGB3, TLN1, TPI1, PNP, HBB, PKM, GSN, NIF3L1, CA2, ANK1, EIF5A2, TUBB1, EPB41, FLNA, BPGM, CAT, PRDX2, SOD1, UBA52, EIF5A, PRDX6, CA1, PLEK, HBE1, ITGA2B, ACTN1, ALAD, PARVB, SELENBP1, HBD, HBA1, VCL, TAGLN2, ALDOA, F13A1, MMRN1, FERMT3, SLC4A1, SPTA1
